Paper: PMC6679006
Source: Rummagene, which extracts columns of genes from supplementary tables. Genes are given as human symbols even where the study used another organism, and not in the table's order.

Column: ijms-20-03582.nxml--Gene_Ensembl_ID
Caption: the Ensembl ID of genes and genomic coordinates of its enhancers are shown in **Table 3**  Genes regulated by super enhancers, including name of the gene, the genome coordinates of its enhancers and name of the chromosomeENSG00000010278ENSG00000068745ENSG00000099622ENSG00000099875ENSG00000111319ENSG00000111674ENSG00000114353ENSG00000115524ENSG00000116285ENSG00000116473ENSG00000117632ENSG00000129968ENSG00000130005ENSG00000137154ENSG00000142910ENSG00000143294
Genes (16): ABHD17A, CD9, CIRBP, ENO2, ERRFI1, GAMT, GNAI2, IP6K2, MKNK2, PRCC, RAP1A, RPS6, SCNN1A, SF3B1, STMN1, TINAGL1
